Paper: PMC12433607
Gene lists read by software from the paper's tables and supplementary files (Rummagene). Names were converted to human gene symbols, whatever the organism studied; row order is not kept.

Column: v1.xml-Table_2-Cytokine
Genes (21): IL9, EGF, CSF2, VEGFA, CCL5, IL5, IL15, IL10, CXCL10, HGF, CCL2, IL6, IL3, IL7, IL4, IL17F, IL13, CSF3, IL2, IL22, CXCL9
